Paper: PMC6540262
Source: Rummagene, which extracts columns of genes from supplementary tables. Genes are given as human symbols even where the study used another organism, and not in the table's order.

Column: ol-18-01-0449.nxml--A_B_cell
Caption: patients who were HR-negative compared with patients who were HR-positive (P<0.001; Fig. 2 and **Table II**)  Gene expression from B Cell/T Cell/NK Cell in patients with BC with different ER/PR/HER2 statusGeneCD79BBTLAFCRL3BANK1CD79ABLKRALGPS2FCRL1B, CD4+ T cellC15orf53CTLA4IL32FOXP3GPR15C, CD8+ T cellCD8AD, NK cellKLRF1KLRC1
Genes (15): BANK1 BLK BTLA CD79A CD79B CD8A CTLA4 FCRL1 FCRL3 FOXP3 GPR15 IL32 KLRC1 KLRF1 RALGPS2
